Gene lists read by software from the paper's tables and supplementary files (Rummagene). Names were converted to human gene symbols, whatever the organism studied; row order is not kept.

Genes (6): C2, C3, CA3, H1-0, HM13, HSPB8
Column: jp3c01486_si_001.pdf-43-H10ha0_159963_H11ha0_140719_H12ha0_159216_C2c0_419145_O2o-0_655758_N3nf0_140441_CA3CX-0_471265_C3C0_597300_O3O-0_567900_H13H10_175747_H14H10_175747_S52; jp3c01486_si_001.pdf-44-H10ha0_159963_H11ha0_140719_H12ha0_159216_C2c0_419145_O2o-0_655758_N3nf0_140441_CA3CX-0_471265_C3C0_597300_O3O-0_567900_H13H10_175747_H14H10_175747_S52
Caption: jp3c01486_si_001.pdf

Paper: PMC10331734
